Source: Rummagene, which extracts columns of genes from supplementary tables. Genes are given as human symbols even where the study used another organism, and not in the table's order.

Genes (14): IL9, CXCL10, IL17A, IL2, IL10, IL5, PDGFB, IL13, CSF3, IL7, IL6, CSF2, IL15, IL4
Column: v1.xml-TABLE_2-Analyte

Genes (6): CXCL10, IL6, IL5, IL9, IL4, IL7
Column: v1.xml-TABLE_3-Unnamed_0

Paper: PMC3505685
